Paper: PMC9315317
Source: Rummagene, which extracts columns of genes from supplementary tables. Genes are given as human symbols even where the study used another organism, and not in the table's order.

Column: Table1.DOCX-2-Gene
Caption: Click here for additional data file
Genes (27): AKT1, BIRC5, CAT, CCNB1, CDKN1A, CXCL10, CYCS, CYP19A1, EGF, FASLG, FASN, GSR, IL10, IL1A, KDR, MAPK1, MET, MMP2, MMP3, NOS2, PCNA, PTEN, PTGS2, RAF1, STAT3, TNF, TP53

Column: Table1.DOCX-2-Gene_1
Caption: Click here for additional data file
Genes (27): ABCC1, BCL2, CCND1, CDK1, CDK4, CHEK1, CREB1, CTNNB1, DPP4, EGFR, ERBB2, ESR1, HK2, HSPA5, IFNG, IGFBP3, IL1B, IL2, IL4, MAPK8, MDM2, PIK3CG, PTGS1, SOD1, TGFB1, TOP2A, VEGFA

Column: Table1.DOCX-2-Gene_2
Caption: Click here for additional data file
Genes (26): ADIPOQ, AHR, AR, BAX, BCL2L1, CASP3, CASP8, CCNA2, CD40LG, CDK2, CRP, CXCL8, GSK3B, HIF1A, ICAM1, IL6, JUN, MMP1, MMP9, MYC, ODC1, PPARG, SELE, STAT1, TIMP1, TOP1
